Paper: PMC11790841
Gene lists read by software from the paper's tables and supplementary files (Rummagene). Names were converted to human gene symbols, whatever the organism studied; row order is not kept.

Column: 41467_2025_56613_MOESM1_ESM.pdf-2-Gene_names
Genes (25): H2AX, BTK, STMN1, RET, PRDX2, AURKA, BUB1B, ADIPOQ, CDK1, PRDX1, CCL3, RB1, SCD, MITF, AR, MAPK6, HMOX1, PTPN2, PTPN11, IRS1, PLK1, EZH2, TOP2A, BAX, CAV1

Column: 41467_2025_56613_MOESM1_ESM.pdf-2-Gene_names_1
Genes (25): DAB2, MYO5A, BUB1, RUNX1, APOL2, ACAT1, MKNK2, CD14, CTSB, HNRNPC, ECHS1, OXCT1, SREBF1, ADAM17, ARPC5, PLAU, MDK, CTSD, ATF3, BIRC5, PACC1, KCNAB2, FOXM1, FSCN1, CCL7

Column: 41467_2025_56613_MOESM4_ESM.xlsx-Figure-6-Panel_6a
Genes (823): FOXRED2, FRMD4B, CD163L1, MARCKS, NUBP1, HRCT1, H2AX, MT1X, STK24, CENPE, MIMS2, PLK1, RIMS3, LACC1, PI4K2A, HADH, KCNJ5, PTTG1, CTSC, TIAM1, SCPEP1, RMND5B, FAHD2B, IFI6, H1-1, GALNT6, TREM2, ADAP2, XCR1, SKA3, MXRA7, PIGZ, MITF, MAMLD1, ADA2, FXYD5, PAPLN, PLD3, PROK1, IRS1, AFF2, TOR2A, TIFAB, TGFBI, CD163, ADIPOQ, STX4, LILRB5, NPY5R, APOL2, AR, ACOT11, SLC25A18, BOK, ADAM17, KCNE1, MROH8, GPR35, TRPM2, RPP25, FADS2, HLA-DRB1, QDPR, VCAN, CNTN6, SLC15A3, LY96, SLC25A1, KIF14, SLC30A7, SMCO4, TXLNG, AGXT, CKMT2, RHBDD2, LRAT, TIMD4, PECR, FBXO36, ACAT1, BCKDHB, CLEC11A, TDRD6, SLC2A9, RRM2, RBP5, APCDD1, LRRC39, ADAM9, BIRC5, GALNT15, C8orf34, SLC38A6, PPP1R1B, SGCG, TPBGL, FCGRT, UBA5, NUDCD3, CAV2, SHCBP1, PLXNA1, ALDOC, GYS1, NR1D2, CBLN3, RBP4, NMB, ASAH2B, LONRF3, DTL, RFX5, E2F8, C1QC, MECR, LOXL1, ZC3HAV1, CKB, BLNK, OSBPL3, TMEM182, STOX1, FTL, SNX29, LMO3, TFEC, PTPN2, CNTFR, IL10RA, PRELP, COX10, WWP1, CD33, NEFH, DDX60L, PLA2G15, TMEM119, CREG1, TM7SF2, CTSB, EVA1B, LDOC1, MTHFD2L, OSGIN2, P2RX7, AP1B1, CS, KIF20A, ASPM, KCNK13, PHETA2, CDC45, LUZP2, GPT, NRROS, TBC1D2, VEGFA, BRCA2, PPT1, CYB5B, C15orf40, FCGBP, FOLR2, ZGLP1, JMJD8, CEP55, P2RX4, DDIT4, WDR93, SLC35G1, MYBL2, FGFRL1, CNKSR2, SLC29A4, FCER1G, TMEM74, STMN1, ANLN, C4A, PLEKHA6, CALML4, HAVCR2, GRN, LAP3, MSANTD3, SPATA9, NNAT, IFI30, KCNU1, CYP1A1, ORC1, MERTK, TEC, AGPAT2, CD4, FGF2, P4HA3, BBOX1, MPC2, PLAAT3, RASGEF1B, UBE2C, HMMR, CCL19, RAD51AP1, SFMBT2, FAM180B, ACP5, FMOD, AP2A2, RUNX1, CMKLR1, PGF, HOMER3, COLEC12, SERINC3, S100B, LRIG1, IRF5, MKNK1, IL4I1, EYS, NDUFV1, MGAT4A, GLB1, SDS, FPR3, CLCNKA, SIGLEC7, SLC7A11, TMEM14B, HTR7, GLYAT, NUSAP1, CFAP221, KMO, MYO1E, GINS1, UBE2L6, LGALS9, MOXD1, AGTR1, EHD4, LRRK1, C1orf162, MYO7A, UQCRC1, PACC1, KCNAB2, DENND11, HFE, MPP1, SLC23A2, UQCRH, PRXL2A, CTSL, HLA-DPA1, ECHDC2, CES1, YBX2, IL18BP, ACADL, MDK, MOV10, RAB42, GABARAPL2, SEL1L2, PARP12, RARRES1, CENPA, CD80, SNX6, FBXO9, ADHFE1, ELOVL5, ADORA3, RAP2B, HEPACAM, SETX, NTM, KIAA0930, ALDH6A1, KANK4, TPP1, RET, MATN4, REX1BD, CHST13, LGMN, MYO9B, EML4, LIAT1, PMFBP1, MFSD1, NXPH4, TTYH1, CBLB, ACOX1, MYO5A, BCAT1, C1orf115, TMEM51, GDF15, CD209, PLXDC1, FCN2, SNX24, SLCO2B1, C1QTNF1, RASL10B, ADORA2B, HLA-DRA, SPC25, TNFSF8, GPX3, ZNF541, TMEM70, CABP4, AIF1, HLA-DQA2, SSX2IP, PKD2L1, MKNK2, TNNT3, HACD2, ARHGDIG, RGS1, COQ3, ZMYND15, HHIPL1, CADM1, PTPRO, DNAJC5B, NAGA, CD28, GPR150, SLC18B1, CDCA2, PKIB, UHRF1, FCGR1A, HINT2, PYCARD, SLC36A1, GADD45B, KLB, TECR, ATF3, MCCC1, SIK2, F2RL3, PLAAT5, C1orf54, NELFCD, ATP6V0D2, PIMREG, BUB1, TMEM52B, MSR1, CA3, SLC25A4, FUCA1, ADAMTS14, KCTD5, CKS2, PIK3R6, SEC24D, PI4K2B, SNX18, SLC29A3, PTPN11, NR1D1, LILRB1, LACTB, IGSF1, SOAT1, CYP3A4, DHDH, CCNDBP1, STAC3, ZNF664, CXCL3, SLC43A3, ALDH1L1, RIPOR3, SLC16A7, NCAPG, NXF3, DAB2, BMP2K, PLA2G7, SLC7A8, SERTM1, SEC23B, TF, TTK, CXCL11, GSTO1, VSIG4, FAP, ARL4C, BICC1, LGALS12, AIRIM, SUPV3L1, THOC5, ATP5F1B, CMTM3, SLC4A8, CIROZ, PTPN14, MPC1, GPR137B, TOP2A, C2, SAMHD1, COQ9, ARPC5, MILR1, PBK, MICALL2, GCNT1, MKI67, NAIP, NLN, HNRNPC, OMG, SELENBP1, FAM20A, RDH5, ACSS2, PLEKHB2, MTHFD1, PDK2, CPXM1, CTSZ, PLTP, CCNA2, MACROH2A1, DMXL2, FAM174A, ACP6, ADPRHL1, RB1, QPRT, SLC17A9, FBXO41, LDHD, SIGLEC16, TYMS, NDRG1, SERPINA5, ATP5F1A, NPL, IDO1, SRRM3, AKR1C2, SERPING1, C1QB, CHP1, PCLAF, DIAPH3, SEL1L3, SPX, BTK, ZSWIM6, MAFB, RETSAT, PFKFB1, PDHA1, GLIS3, RNASE6, SLC24A3, DICER1, ADORA1, SREBF1, FASN, GREB1L, NIPSNAP2, PRDX1, TMEM106A, HSPB7, HLA-DPB1, TYROBP, SLPI, XPNPEP3, IGSF6, ARPP21, CDCP1, CCR1, MLXIPL, ITGAD, NDUFS1, CDCA3, SLC37A2, GPR153, CD83, ITGA7, GLIPR1, LY86, OAS1, MPV17L, KIF2C, TMEM150B, RAB39A, HSPB6, IQGAP3, MFHAS1, ATP10D, BLOC1S2, SLC12A5, MMP11, B3GNT7, CLN6, CD86, DEPDC1, DLAT, ATP1A2, NECAP2, PEBP1, SLC48A1, SLC38A7, HLA-DMB, PHGDH, ABCG2, HMOX1, NPC2, EPSTI1, GNB4, MS4A4A, BUB1B, DRAM1, CAV1, CYB5R3, NUDT8, KYNU, IDH3B, EZH2, RBM3, CIDEC, CXCL16, EMILIN2, USP44, TLR7, MMAB, NHERF4, TPX2, COQ10A, ANG, CYP2S1, CTSD, TCTA, HJURP, OSCP1, TK1, MS4A6A, HMCN1, C3AR1, LOXL3, PDE6G, HLA-DRB5, ARHGAP18, AKR1B15, ARRDC4, ADAMTS10, MYH14, FMN1, CSF1R, EMILIN1, TCN2, SLC68A1, WDFY1, CTSH, CMTM7, ST18, NEK6, NDUFAF5, ASAP1, FLVCR2, C1QA, EPHB2, CCL18, CDH11, SLC22A12, FOXM1, SCN1B, ABCA5, MAP1LC3C, ENTR1, IFRD1, ETNK1, RAI2, FGD6, HES5, SNTG2, CYP4B1, SHMT1, ADGRL1, SCMH1, RHNO1, PRKAG2, SAMSN1, FADS1, HSPA12A, KCNK7, CYC1, C1QTNF6, AGPAT4, ACSL1, MMP24OS, FAM111A, L2HGDH, ALDH7A1, ADAMDEC1, MYO1D, SHTN1, P2RY6, AKR1B1, OLFM2, HHIP, YIPF6, KIAA0408, PPP1R9B, ASRGL1, FAXDC2, TMEM92, ACAP3, PRSS36, CD180, ECHDC1, GSN, HLA-DQB1, ATPAF1, APOL1, PID1, OTOA, ARSI, ARHGEF26, SLC39A1, BMP3, PLAU, NAGK, FSCN1, MS4A14, PLPP4, SPIC, NDC80, DENND1B, GPR65, CCL3, MRAS, PEX7, NFE2L3, GGTA1, TMEM52, RNASE1, MELK, CCDC88A, MACROD2, SUMO3, CRABP2, CD74, HLA-DOA, MAF, DNAJC30, TFDP2, BAX, GPD1, PDE11A, CALCOCO1, XPNPEP2, OXCT1, ACP2, LILRB4, LRRN3, TASL, SLC25A16, DBI, ECHS1, FGD2, GCAT, FAM20C, TSGA10, VAMP8, SLC40A1, CEP170, TRIM14, EGR2, SLC25A10, CCNB2, GYS2, TTPAL, CLEC10A, ATP6V0E2, MYH1, CDKN3, SIGLEC1, DGAT2, PHACTR1, ELOVL6, NCKAP1L, MDH2, ALDH1A3, WNT2, CBX5, LHFPL2, DDO, SLC25A33, FAAH, ESCO2, ICOSLG, IL18, MAPK6, SLC7A7, CRYBB1, KIAA1549L, PLIN3, CCL13, MCOLN1, SCD, TMEM86A, DHRS11, SLC2A4, GNA15, CORO2B, IFITM10, IFT70A, ALDH2, POLD2, HLA-DQB2, HLA-DMA, CCT6B, DIP2A, B4GALT6, GTSE1, GLMP, CKAP2L, VMO1, CIAO2A, PARP14, FZD2, STAB1, PRDX2, ABRACL, HIGD1A, PRRT4, ADRA1A, HS3ST2, CCL7, LIPA, MT-ND2, CDK1, KRT79, GALE, FUOM, MT-CYB, USP2, SLAMF8, NPTXR, PKMYT1, CYP46A1, CD84, GNG2, ECI1, ZNF469, FCGR3A, DLGAP5, RAB32, KCNIP2, HIBADH, MRGBP, PCYT2, REEP6, NEIL3, MMP28, ATP2B1, PGM2L1, FAH, METRNL, ALDOA, GPT2, SLC39A4, CPVL, FMO1, GHITM, TTYH3, ABCC5, SDHA, DHRS9, RENBP, AACS, ME2, HLA-DQA1, SLFN12, CD200R1, IFI16, CD14, RGS11, ABHD12, FRAS1, THRSP, PGM1, CUEDC1, HTATIP2, TP53INP2, IL10, CXCL9, PYGM, APOC1, IMPA2, MS4A7, GPAM, HSD17B12, SOWAHA, SLC46A1, MYOC, NDRG4, GNPDA1, NCEH1, ALDH9A1, AURKA, TPMT, LIN52
